Paper: PMC11549399
Gene lists read by software from the paper's tables and supplementary files (Rummagene). Names were converted to human gene symbols, whatever the organism studied; row order is not kept.

Column: 44319_2024_281_MOESM1_ESM.pdf-1-Gene
Genes (7): CXCL10, B2M, RNASE2, TLR8, RNASE6, IL6, RNASET2
